Paper: PMC7716038
Gene lists read by software from the paper's tables and supplementary files (Rummagene). Names were converted to human gene symbols, whatever the organism studied; row order is not kept.

Column: NRR-15-2131.nxml--T1_5_μM_6_h
Caption: **Table 1**  Top 10 regulated proteins in four treatments with P-value lower than 0.05FCRFXANKPHOSPHO2CALR3NEDD4LTNFAIP8TAF8CALUKRT6ATAF1SGO1CFBJPT1XRCC2RAP2AHSP90AB4PDLX2MMGT1B4GALT7ZFP36L2HNRNPAB
Genes (19): C8B, C9, CCDC138, CDH6, CDIN1, CELF2, COPS9, DECR1, GM2A, GPR155, H1-4, HMOX1, HPCAL1, ING1, KLC1, MT1G, NPC2, TXN, UBE2W

Column: NRR-15-2131.nxml--T3_25_μM_6_h
Caption: **Table 1**  Top 10 regulated proteins in four treatments with P-value lower than 0.05FCRFXANKPHOSPHO2CALR3NEDD4LTNFAIP8TAF8CALUKRT6ATAF1SGO1CFBJPT1XRCC2RAP2AHSP90AB4PDLX2MMGT1B4GALT7ZFP36L2HNRNPAB
Genes (20): AHSG, APOO, ATG4A, CFI, CHIA, COL1A1, CPNE4, GPC6, LTF, NDUFAF2, NOTCH3, PLEKHA8, PLXDC2, RBX1, RNF121, SERBP1, SET, TAF1, TNFAIP8, UQCR11

Column: NRR-15-2131.nxml--Unnamed_5
Caption: **Table 1**  Top 10 regulated proteins in four treatments with P-value lower than 0.05FCRFXANKPHOSPHO2CALR3NEDD4LTNFAIP8TAF8CALUKRT6ATAF1SGO1CFBJPT1XRCC2RAP2AHSP90AB4PDLX2MMGT1B4GALT7ZFP36L2HNRNPAB
Genes (20): ADGRE5, BOLA1, BRD9, COPS9, CYCS, DEPTOR, FLG2, FUBP1, GM2A, HMOX1, JPT1, KRT17, MT1G, OGFOD2, PCNP, POLL, RAD51D, SERGEF, SLC35F6, ZNF384

Column: NRR-15-2131.nxml--Unnamed_7
Caption: **Table 1**  Top 10 regulated proteins in four treatments with P-value lower than 0.05FCRFXANKPHOSPHO2CALR3NEDD4LTNFAIP8TAF8CALUKRT6ATAF1SGO1CFBJPT1XRCC2RAP2AHSP90AB4PDLX2MMGT1B4GALT7ZFP36L2HNRNPAB
Genes (19): B4GALT7, CALR3, CALU, CFB, DLX2, HNRNPAB, JPT1, KRT6A, MMGT1, NEDD4L, PHOSPHO2, RAP2A, RFXANK, SGO1, TAF1, TAF8, TNFAIP8, XRCC2, ZFP36L2
